Paper: PMC7708211
Source: Rummagene, which extracts columns of genes from supplementary tables. Genes are given as human symbols even where the study used another organism, and not in the table's order.

Column: 12864_2020_7228_MOESM5_ESM.xlsx-ECM_organization-Unnamed_2
Caption: Reactome assigned 4**5**  Additional file 5. Genes falling within pathways identified as enriched by Reactome analysis
Genes (58): ITGB7 MMP2 MMP16 PECAM1 COL5A1 SPARC MMP1 TNN P4HA3 ALDH1L2 ACTN1 PCOLCE2 LRRC8D FMNL1 MMP11 DCN THBS1 ICAM2 FBN2 ACAN LOXL2 PELO CAPN11 LAMB1 ADAMTS16 COL6A3 MMP3 ADAMTS9 SCUBE1 PCDH18 F11R MMP9 COL23A1 NID1 MMP13 ELAPOR2 COL4A2 COL6A5 ITGA1 COL4A4 COL1A2 DMP1 ADAMTS18 ADRA1D ASPN FBLN1 PDGFB COL9A2 COMP SERPINH1 COL1A1 LAMA2 VWF COL12A1 COL6A6 ELN COL4A1 ADAM12

Column: 12864_2020_7228_MOESM5_ESM.xlsx-ECM_organization-Unnamed_5
Caption: Reactome assigned 4**5**  Additional file 5. Genes falling within pathways identified as enriched by Reactome analysis
Genes (30): COL1A1 LAMB1 NID1 COL4A2 ADAMTS16 COL6A3 COL12A1 COL23A1 COL4A4 MMP13 MMP2 ELN FBN2 COL6A6 COL1A2 MMP3 ADAMTS18 MMP9 COL4A1 COL9A2 COL5A1 MMP11 ACAN ADAMTS9 DCN MMP1 MMP16 CAPN11 SCUBE1 COL6A5

Column: 12864_2020_7228_MOESM5_ESM.xlsx-ECM_organization-Unnamed_8
Caption: Reactome assigned 4**5**  Additional file 5. Genes falling within pathways identified as enriched by Reactome analysis
Genes (18): COL6A3 MMP1 COL9A2 COL4A2 COL1A2 MMP13 COL4A4 COL12A1 MMP11 COL4A1 COL6A6 COL23A1 COL1A1 MMP9 COL5A1 MMP2 MMP3 COL6A5

Column: 12864_2020_7228_MOESM5_ESM.xlsx-ECM_organization-Unnamed_11
Caption: Reactome assigned 4**5**  Additional file 5. Genes falling within pathways identified as enriched by Reactome analysis
Genes (21): LAMB1 COL6A6 COL6A5 ASPN COL1A1 LAMA2 DCN TNN COL1A2 COL4A1 ACAN COL4A4 COL6A3 SPARC COL4A2 COL9A2 COMP COL5A1 COL23A1 DMP1 ALDH1L2

Column: 12864_2020_7228_MOESM5_ESM.xlsx-ECM_organization-Unnamed_14
Caption: Reactome assigned 4**5**  Additional file 5. Genes falling within pathways identified as enriched by Reactome analysis
Genes (19): COL9A2 COL12A1 COL1A2 COL23A1 COL6A5 ELAPOR2 MMP3 COL4A2 COL6A3 COL5A1 MMP13 COL4A1 COL1A1 ADRA1D MMP1 MMP9 COL6A6 COL4A4 LOXL2

Column: 12864_2020_7228_MOESM5_ESM.xlsx-ECM_organization-Unnamed_17
Caption: Reactome assigned 4**5**  Additional file 5. Genes falling within pathways identified as enriched by Reactome analysis
Genes (23): COL4A4 MMP9 COL1A1 COL6A6 COL1A2 ELAPOR2 LOXL2 COL12A1 ADRA1D PCOLCE2 MMP1 COL9A2 COL6A5 P4HA3 COL6A3 MMP13 COL4A1 SERPINH1 COL23A1 MMP3 COL4A2 COL5A1 FMNL1

Column: 12864_2020_7228_MOESM5_ESM.xlsx-ECM_organization-Unnamed_20
Caption: Reactome assigned 4**5**  Additional file 5. Genes falling within pathways identified as enriched by Reactome analysis
Genes (20): THBS1 COL6A3 F11R COL5A1 ITGB7 PELO COL4A4 COL6A6 COL4A1 ITGA1 COL4A2 COL1A1 COL1A2 COL9A2 COL23A1 COMP COL6A5 ICAM2 PECAM1 VWF

Column: 12864_2020_7228_MOESM5_ESM.xlsx-ECM_organization-Unnamed_23
Caption: Reactome assigned 4**5**  Additional file 5. Genes falling within pathways identified as enriched by Reactome analysis
Genes (17): COL6A5 COL23A1 PCOLCE2 COL4A4 COL9A2 FMNL1 SERPINH1 COL4A2 COL1A1 ADRA1D COL5A1 P4HA3 COL6A3 COL6A6 COL1A2 COL4A1 COL12A1

Column: 12864_2020_7228_MOESM5_ESM.xlsx-ECM_organization-Unnamed_26
Caption: Reactome assigned 4**5**  Additional file 5. Genes falling within pathways identified as enriched by Reactome analysis
Genes (12): COL1A2 COL4A4 COL4A1 COL6A3 COL1A1 COL12A1 COL6A6 COL4A2 COL23A1 COL9A2 COL5A1 COL6A5

Column: 12864_2020_7228_MOESM5_ESM.xlsx-ECM_organization-Unnamed_29
Caption: Reactome assigned 4**5**  Additional file 5. Genes falling within pathways identified as enriched by Reactome analysis
Genes (15): COL1A1 LAMB1 LAMA2 COL1A2 PDGFB COL4A4 SERPINH1 TNNC2 COL4A1 COL5A1 COL23A1 LRRC8D ACTN1 COL4A2 THBS1

Column: 12864_2020_7228_MOESM5_ESM.xlsx-ECM_organization-Unnamed_32
Caption: Reactome assigned 4**5**  Additional file 5. Genes falling within pathways identified as enriched by Reactome analysis
Genes (9): COL1A2 LOXL2 COL1A1 COL4A2 COL23A1 ADRA1D COL4A4 ELAPOR2 COL4A1

Column: 12864_2020_7228_MOESM5_ESM.xlsx-Protein_metabolism-Unnamed_2
Caption: Reactome assigned 4**5**  Additional file 5. Genes falling within pathways identified as enriched by Reactome analysis
Genes (13): SPON2 THSD4 ADAMTS12 ADAMTS18 ADAMTS16 ADAMTS9 IER5 FMNL1 SBSPON THBS2 FGFR2 THBS1 ADAMTS15

Column: 12864_2020_7228_MOESM5_ESM.xlsx-Protein_metabolism-Unnamed_5
Caption: Reactome assigned 4**5**  Additional file 5. Genes falling within pathways identified as enriched by Reactome analysis
Genes (11): ADAMTS15 SBSPON SPON2 THBS2 ADAMTS16 ADAMTS18 THBS1 ADAMTS12 IER5 THSD4 ADAMTS9

Column: 12864_2020_7228_MOESM5_ESM.xlsx-Protein_metabolism-Unnamed_8
Caption: Reactome assigned 4**5**  Additional file 5. Genes falling within pathways identified as enriched by Reactome analysis
Genes (22): COL4A1 DMP1 STC2 IL6 APOA1 MMP1 LAMB1 SPARC PRSS23 ALDH1L2 IGF1 IGFBP5 PKIB ALB MMP3 IGFBP7 NID1 IGFBP4 DISP3 FABP7 IER5 MMP2

Column: 12864_2020_7228_MOESM5_ESM.xlsx-Protein_metabolism-Unnamed_11
Caption: Reactome assigned 4**5**  Additional file 5. Genes falling within pathways identified as enriched by Reactome analysis
Genes (18): NID1 IGFBP4 IGFBP7 PRSS23 APOA1 IGFBP5 ALDH1L2 PKIB STC2 FABP7 DMP1 ALB COL4A1 DISP3 LAMB1 IL6 IER5 SPARC

Column: 12864_2020_7228_MOESM5_ESM.xlsx-Other-Unnamed_2
Caption: Reactome assigned 4**5**  Additional file 5. Genes falling within pathways identified as enriched by Reactome analysis
Genes (5): AP3M2 THBS2 FGFR2 FGF7 NT5DC2

Column: 12864_2020_7228_MOESM6_ESM.xlsx-Gene_Clusters-Unnamed_3
Caption: Of the 7**6**  Additional file 6. DE genes assigned to clusters by STRING using a MCL algorithm. Functional annotation of clusters with 10 or more genes was performed based on GO-Biological Process ontology in PANTHER
Genes (213): COL12A1 GPR68 COMP TIAM1 SNAP91 HSPH1 AOC3 B3GALNT1 TPM2 DYNLL1 PRKAR1B ADAMTS15 APLNR AFDN MMP3 B4GALT1 DCN SH3GL2 AOX1 DNM1 SLIT1 ACTN1 ANGPT1 ANK3 IL6 LIF QPCT COL6A5 DMP1 GGT7 FZD6 GAD2 SPON2 COL4A4 NTRK2 MYLK GJA1 DLG2 LIFR MMP2 CD53 VWF RASAL2 SBSPON FBP2 CTPS1 PTH2R RAB36 KIF1A ALB RDH12 FGD2 CYSLTR2 ADSS1 LMO7 CHST2 GPER1 LAMB1 ATP8B4 B3GNT3 COL4A2 SERPINH1 WWTR1 MMP11 THSD4 FBXL3 RAB38 HDAC11 IGFBP4 ENTPD3 PRSS23 TPM4 CDH5 CNN2 SH3RF1 GSN NTS CLEC12A F11R DRD2 ENPP3 SH3GL3 QRFPR CHIT1 CDH3 SRGAP3 COL4A1 RPS6KA1 VIPR1 COL6A6 CACNA1D ZBTB16 RHOJ CARD11 CD93 GRB10 CTSH CD247 EPHB4 COL1A1 GPR4 PTGS1 HSPA8 ACTG2 CRLF1 LAMA2 CHST1 FBP1 GPR31 MMP1 ROBO2 IGFBP7 FBXL2 KLC3 ADRA1B PTGER3 MMP16 DAB2 ADCY7 RAB23 GPSM2 UST LOXL2 IGFBP5 PDGFB APOA1 TBXAS1 TRIP10 MMP13 COL6A3 ALDH1A3 CD8A ALDH1A1 GNGT2 ABCA7 SDR16C5 ACTA2 ARSJ MYH11 ADRA1D ADCY5 STC2 FGFR2 ITGB7 COL9A2 IGF1 TNNI3 NID1 IRAG2 CALD1 TEK LAT CDO1 MMP9 PTEN ARRB2 DES S1PR3 ITGA1 ARSI ADAMTS18 HDAC9 SPTB GNAO1 ADAMTS12 RSPO3 TBX5 COL23A1 TRIM45 FGF7 THBS1 TBXA2R SPRED3 FLT4 EDNRA GAN CDH11 ACAN SYNJ2 AMOTL1 COL1A2 SPARC PCOLCE2 IRF4 ALOX5 BIN2 MC4R ENTPD1 PRKCQ CHRNB4 COL5A1 ADAMTS9 RHOD ELN CGN TNFAIP6 AMPH THBS2 ALDH1A2 TNN ABAT GNA15 ADAMTS16 TNNC2 CHN1 HTR1D HOMER1 FRMPD3 SERPINF2 LGR4 TPM1 FCER1G P4HA3

Column: 12864_2020_7228_MOESM2_ESM.xlsx-tr_OAvsNOT_1_1_FC-Unnamed_1
Caption: group, designated “non-affected”, and compared to gene expression in the OA samples. There were 76**2**  Additional file 2. Genes differentially expressed with a fold-change (FC) cut-off > |1.1|. Genes upregulated in OA samples are represented by a positive FC; genes downregulated in OA samples are represented by a negative FC
Genes (665): SLC7A8 DYNLL1 MYCL DUSP26 MC4R CA12 SLC38A8 SH3BP1 DACH2 PLVAP MARCKSL1 CCNJL GPR68 ANKRD50 ALDH1L2 ANO5 ANKRD55 MARVELD2 BSND PPM1L CARD14 THPO EDNRA COL12A1 B3GALNT1 CELF2 COL4A4 TNFAIP6 MMP1 PAQR6 PPID RPS6KA1 BCHE FZD6 IL6 PKDCC FBXL2 SSC4D LAMB1 CTSH RTCA DMRTA1 BCAS4 RYK GPR4 ADAMTS12 ADAMTS16 ISM1 BLMH KCNH3 ABCA10 MYRIP CLEC12A PDLIM1 KPNA2 COL23A1 ARSJ GREM1 PTH2R KCTD15 BOC KLHDC9 CCDC3 KCNN1 ENAH ALOX5 SH3GL3 SEMA6D CDC42EP1 GGT7 FBP1 FAR2 JPH2 LINGO1 PELO SSUH2 DKK2 IRAG2 ALB DACH1 SLC25A5 PTEN TMEM200A IFITM5 GPR31 UNC5A ITGB7 CALD1 NID1 GAN DLG2 PDGFB CRTAC1 PTK7 HSPA8 ABAT G3BP1 TTYH2 S1PR3 APOD ECHDC3 ADAM33 GNGT2 KCNK3 TNN RGS10 FABP7 GPR82 SH2D3A TNFSF13 TIPE3 FEZ1 WSCD1 DSCAM ITGA1 BIN2 RASGRP4 SOX9 DLX4 PLIN4 C1QA LSR ADGRL2 C1QTNF6 MAP4K4 VAX2 LRRC4C FGL1 DISP3 ELFN1 CMKLR2 MMP13 DRC10 FBLIM1 IDE TRIB2 EVX2 ALDH18A1 SNN TARS3 ODC1 ACAD10 NBEA ACAN ABHD2 BAALC ETV5 SPARC SERPINF2 ERMAP PCDH18 TBXAS1 FBN2 MEOX1 ACTN1 NR2F1 PRKCQ SH3GL2 RAB38 TPM4 LIPG TPM1 C1QL3 SLC24A3 KLC3 CORO2A CEP126 LHX6 CD274 FHL2 PDLIM3 TP53I11 NRIP3 NCKAP5 AP3M2 SEPTIN11 MYH11 CD53 TRIM45 FGF7 COL9A2 GPSM2 DNAJC5B GPR34 AOX1 AOC3 IGF1 EFHD1 IGFBP7 NUAK1 ID3 B3GNT3 RHOJ AEN CADM3 MYO5C SBSPON VSTM5 SLC12A7 ROBO2 TSPAN18 IRF4 RAB36 TRIM66 TMEM61 CCDC13 RHOD ACKR4 IGFBP4 ABLIM2 MYOC DNM1 SHROOM3 RGS4 LRP3 IL1RAP FMNL1 KIF1A ZBTB16 CHST2 OLFML2B GPR153 PI15 FGD2 SIRPB2 PALLD KAZALD1 OTUD7A HEXD CGN IER5 MDK OGFRL1 RANBP3L COMP FREM1 PPP2R2B FAM180A DPP6 TIMD4 GPR156 GLB1L2 GSE1 VWF ZSWIM5 RASAL2 KLHL33 NTRK2 LRRC8D SBK1 CCDC85C ASPN AMOT SRPK3 SLC22A3 CNN2 COL6A5 RSPO3 EMID1 SLC7A10 INSYN1 SVEP1 NALCN SH3RF1 SH3BGR ANTXR1 SMTN HCST PDE8B LIF SYNPO2 TNNI3 COX4I2 DRC2 TBXA2R ALDH1A2 LAMA2 FAM171A1 KCNT2 NLRP1 PMEPA1 UST CRABP2 ANO1 ETS1 UNC93B1 EOGT RDH12 PDZD2 MEST ARSI GNAO1 DES NECAB3 WASF3 PLD3 DNAH1 SMAD6 COL4A1 PLEKHS1 OSR2 P4HTM NELL2 ENTPD1 PKIB ENPP3 MST1R SUSD4 ELN CD8A SOX18 ADCY5 ATP8B4 COL6A6 APBA2 SHISAL1 EGFLAM RP1L1 ENTPD3 C1QTNF1 SLIT1 ZNF469 IL20RA COL6A3 LRRC15 RHBDD2 SESN1 TMEM37 GDF11 ACKR1 CHST1 MICAL2 RAB23 ADAMTS18 SUGCT ABCB6 TBX3 PECAM1 CARD11 PRKAR1B HTR1D ADAMTS15 CFAP43 STC2 ABCA7 SDR16C5 SPTB CCNJ PHOSPHO1 RADIL TMEM116 LGR4 SPRED3 GJA4 TSPAN12 HDAC9 PDZRN4 TNNC2 PCDH11X GRB10 DMP1 GREM2 UBXN11 SERPINH1 MMP3 ACTA2 WSCD2 KCNE4 CCNYL1 MARK1 CHN1 SPNS2 PITPNC1 NPAS3 QRICH2 ITGBL1 MYLK CTXN1 ABCA9 OAF CD93 CD163L1 TMEM25 LARP6 SPAG6 FLT4 C4BPB LAT AMPH TNFAIP1 PLEKHN1 SELE TPM2 CHIT1 SLC13A4 PPP1R14C CFH IGSF6 STK17B IQCN EPAS1 SPON2 SPATS2L CTPS1 ICAM2 ANO3 ANK3 WWC3 PTGS1 KCNH1 PHEX LARGE1 CD247 CAP2 APLNR SRXN1 ALOXE3 CHRNB4 TASP1 SYTL2 SLCO2A1 DRD2 TIE1 FRMD1 QPCT CRISPLD2 FAIM2 GRAMD2B BOK SCML1 RCAN2 TUFT1 EPHB4 NIPAL2 INKA2 MOV10L1 WNK2 SYNDIG1 THRB CORO6 SIX2 MASP1 CDCA7 THSD4 TBX5 DHCR7 CWH43 ME3 AEBP1 PLXDC1 LMO7 RUNX2 GATA2 SLC24A4 CLCN4 HMCN2 ADRA1B LYVE1 MTCL1 GJA5 ADAM12 PCLO SHISA3 GPA33 NT5DC2 DAB2 TLE2 MMP16 ASCL1 BMAL2 BMP6 PRSS23 SCUBE1 CD48 PLEKHA6 LOXL2 UBAP1L TINAGL1 SNAP91 P4HA3 TTC12 GRIA4 SUSD5 CNN1 BMPER TCIM B4GALT1 TIAM1 SHOX2 AFDN GALNT18 PCDH1 PCOLCE2 CLSTN2 FCER1G PARPBP COL5A1 GSC MAPT THBS2 ADRA1D GPER1 NKAIN1 GAD2 FILIP1 CREB5 SYCE1L KCND2 FGL2 IL17RE NDRG2 TRIP10 LAG3 PTGER3 FBP2 HCN4 VIPR1 PLXNA2 HAND2 SELP FILIP1L RELN ADAMTS9 GNA15 CAPN11 COLEC12 SERINC2 DRC3 RFTN1 SFRP2 FAM110D RNF152 B4GALNT3 GPR162 TMEM59L ELAPOR2 HOMER1 ELL3 ALDH1A1 LIFR SEMA3F HSPB8 GJA1 TSC22D1 TEK TCTA SOX8 ECE2 RGS7 HPSE2 FAM133A QRFPR RAP1GAP2 MMP11 EPHX4 PNKD HDAC11 CDH3 SHISA8 NTS TAFA2 F11R MEX3D SYNPO FAM167B CCN6 FRMPD3 SACK1D B4GALNT4 MMP9 IVNS1ABP WWTR1 FN3K SLC41A2 IGFBP5 GJC1 HSPH1 PLIN5 KLK15 SOX4 PNMA3 SLC27A6 GPRASP2 TMEFF1 PON2 NREP ADSS1 COL1A2 VWDE ATP8B1 ARRB2 SPATA13 ELK3 DIO2 APOA1 NFATC4 MARCHF1 LMNTD1 CPE TMEM119 CACNA1D TLCD4 MCAM SYNJ2 ALDH1A3 IQGAP2 CYSLTR2 MYCT1 ERICH4 CD37 DLX5 ANO7 DCN CRLF1 SIGLEC1 SCX SLC35F2 HOXA11 ITIH4 GSN CAPS MAP3K20 CDO1 PPP1R14A CDH11 TUBB3 ACTG2 ANGPT1 VIT SRGAP3 YPEL4 REXO2 BAIAP3 PALD1 TAGLN FGFR2 CD5L KCNMB1 TMEM273 KIAA0408 KLHL6 EPHX1 NEGR1 PGF CDH5 FHL5 CDC42EP3 MOXD1 FBLN1 MMP2 ATRNL1 AMOTL1 MEX3A THBS1 COL4A2 ATOX1 FRMD4A WFDC1 COL1A1 ADCY7 HYLS1 GPR149 DTNA RNFT1 ANGPTL5
